Paper: PMC11608993
Gene lists read by software from the paper's tables and supplementary files (Rummagene). Names were converted to human gene symbols, whatever the organism studied; row order is not kept.

Column: fneur-15-1418320.nxml-Table_2-Gene
Genes (26): ACHE, APOC1, APOC2, C16orf89, CD177, CHI3L2, CHIT1, CHST8, CLIC1, CPSF1, DDR2, EGFR, FUCA1, FUCA2, GAPDH, GFAP, GPC1, GPNMB, HBB, KRT16, LDHB, MCFD2, MGAT2, NPDC1, POSTN, SORCS3

Column: Table_1.PDF-1-Protein
Genes (18): C6, C9, CFB, CHGA, CHGB, CHL1, CP, FAT2, FN1, HPX, ITIH2, NEO1, NRCAM, PLG, SCG2, SCG3, SERPINC1, VGF

Column: Table_1.PDF-2-MCAM
Genes (20): ALDOA, APOE, CFH, CFI, CPB2, CTSD, ENO1, F2, FAM3C, GSN, ITIH4, LSAMP, NELL2, OGN, PAM, PLXNB2, RELN, SEMA7A, SERPINF2, THY1

Column: Table_1.PDF-3-PTPRN
Genes (19): AHSG, APLP1, ASAH1, C8B, CACNA2D1, CDH13, CNTN1, DCC, KRT9, MAPT, NEGR1, NRXN1, PPIB, PTPRG, RTN4RL2, SERPINF1, SUSD5, TGOLN2, YWHAZ

Column: Table_1.PDF-4-CHI3L2
Genes (19): ANG, C2, CADM3, CEL, CHI3L1, CHIT1, CLSTN1, COL6A1, COL6A3, DCN, GAP43, GC, HBA1, LUM, NCAM1, NUCB1, PCOLCE, PCSK1N, PTPRS

Column: Table_1.PDF-5-SELENBP1
Genes (19): A1BG, AGA, AGAP3, APOA4, AZGP1, CNTNAP2, CTBS, ENPP2, FTH1, IL6ST, KRT1, LMAN2, LRP8, NPTX2, NTM, QSOX1, RBP4, RGMB, YWHAE

Column: Table_1.PDF-6-CRTAC1
Genes (20): AFM, C8A, CA1, CBLN1, COL1A1, CPN1, F5, GDI1, GOT1, GPR158, IGFALS, IGFBP6, KIT, MEGF8, MYDGF, MYOC, NID2, PRAP1, QDPR, SCG5

Column: Table_1.PDF-7-OMD
Genes (20): ADAM22, APCS, CANT1, CD14, CDC37, CLCNKB, CNTN3, CTSF, FBLN7, HK1, HRNR, ITIH1, LCAT, LCP1, MB, NRXN3, PROS1, SEL1L, SERPINB1, ZP2

Column: Table_1.PDF-8-MST1
Genes (20): AMBP, CDH7, GFRA2, GPX3, HBB, LRTM2, MAN2B1, NAGLU, OPCML, PLXDC1, PXDN, QPCT, ROBO1, RTN4R, SEMA3B, SERPINA4, SPON1, TPP1, TPPP3, YWHAG

Column: Table_1.PDF-9-TMSB4X
Genes (20): ATP6AP2, COL18A1, CPE, DKK3, EFNA5, FSTL4, FTL, ITIH5, MDH1, MMP17, MMP2, N4BP2L1, NCAN, OAF, PGRMC1, SDF4, TIMP2, TMSB10, TNXB, WFIKKN2

Column: Table_1.PDF-10-CADM1
Genes (20): AGRN, AGT, BASP1, BLMH, CACNA2D2, CDH8, COL1A2, CSPG5, KNG1, KRT2, L1CAM, LGALS3BP, MOG, PCDH17, PCSK2, PPIA, SEZ6L2, SLITRK1, SST, TCN2

Column: Table_1.PDF-11-PRELP
Genes (19): ADAMTS4, AXL, C3, CHID1, CNTFR, CSF1R, GDA, HSPA13, ICAM5, LRP4, METRNL, MIA, PCDH1, PCDHAC2, PDGFB, PSAP, PTPRN2, SEZ6L, TPBG

Column: Table_1.PDF-12-CAMK2A
Genes (19): ALDOC, CA10, CDH15, CDH9, CTSS, HEXA, HSPG2, IGFBP7, IGSF21, MAN2A2, MARCO, MASP1, NCAM2, OMG, PCMT1, PDYN, PEPD, PLXNB1, SERPINB6

Column: Table_1.PDF-13-EEA1
Genes (19): BMP1, CD163, CFD, EPHB6, FSTL1, FXYD6, GOLIM4, HABP2, IGLON5, IL18BP, LHPP, MAN1A1, MAN2B2, MDH2, PCSK1, PGAM1, SEMA4B, ST3GAL6, TAGLN

Column: Table_1.PDF-14-PCDHGC5
Genes (19): CA4, CAT, CGREF1, EFCAB14, FUCA1, FUCA2, GM2A, HPRT1, LAMB2, LCN2, MERTK, PCDH19, PLA2G15, PRRT3, PVR, REG1A, RGMA, VIP, VWC2

Column: Table_1.PDF-15-MARCKS
Genes (20): ADAM10, ANGPTL7, CCT4, EFNA1, EPHA4, FETUB, GOLM2, GPNMB, HAPLN4, HS6ST3, IGSF8, ITIH3, LAMB1, MYL6, NAXE, NFASC, PPT1, SOD1, TMEM132A, TPM2

Column: Table_1.PDF-16-PRSS8
Genes (20): ATRN, B2M, BTD, C11orf87, CA3, CADM2, CBLN3, CLEC11A, COL14A1, ECM2, FBLN5, FRRS1L, GALNT10, GAS6, HTRA1, ISLR, NID1, PCDH8, SNAP25, ZMYM4

Column: Table_1.PDF-17-RPS6KA3
Genes (20): ADGRL1, B4GAT1, CA2, CADM4, CDH2, CHST10, CNTN4, GPR37, IGFBP5, KLK6, NRP1, PLOD1, PTHLH, PTK7, SIAE, SPARCL1, TPI1, VCL, VIM, VNN1

Column: Table_1.PDF-18-SLC39A10
Genes (18): BPNT2, CD44, EFNB2, EPHA10, GNAS, GSTP1, IDS, MIS12, NECTIN2, PLOD3, PRDX1, RNASET2, SELL, SEZ6, SIL1, SNCG, TNFRSF21, USP42

Column: Table_1.PDF-19-MASP2
Genes (20): ABCA2, APP, ART3, COL15A1, DLG5, DSC1, FCN3, GGH, GPATCH2, HRG, MSN, PALM, PRDX2, RAB22A, RNF13, SERPINA10, SORL1, SUMF2, TALDO1, VMO1

Column: Table_1.PDF-20-APOA2
Genes (18): BCAM, CALCA, CD99L2, CEMIP, CNTN6, CTSZ, ENPP5, FAIM2, GPLD1, GRIA4, HSPA5, KCNE5, KIAA0319, LRG1, NEDD8, PTPRD, TAGLN3, TIMP1

Column: Table_1.PDF-21-LRRC4
Genes (19): B3GNT2, CAMK2D, CLCN6, DDR1, F11, FABP5, HGFAC, KLKB1, KRT77, LIPA, LTBP2, LYVE1, NDRG2, NENF, NPC2, SERPINI1, SLC1A2, SOD2, WSCD1

Column: Table_1.PDF-22-MINPP1
Genes (19): C1RL, CCDC13, COL12A1, EDN3, EPHA5, FKBP1A, GALNT2, GPR180, NLGN1, NPTX1, NRXN2, PGLYRP2, PTPRK, RIDA, RNASE4, SERPING1, TANGO6, TBCA, WBP2

Column: Table_1.PDF-23-PODXL2
Genes (20): ADAM23, ARMH4, BST1, C1QTNF3, C1orf56, CLU, DNASE2, DPP10, FAM3A, FBLN2, FGA, FGFR2, METRN, MRC2, NECTIN1, PCDH18, PLD4, PTPRF, SPOCK2, TFRC

Column: Table_1.PDF-24-TWSG1
Genes (19): ADGRL3, APOL1, ATP1B2, ATP6AP1, C1QTNF4, C1S, CA11, CALY, COMP, EFNB1, ESAM, GALNT7, GFAP, IGFBP1, INSYN2A, LTBP4, MFAP4, TRMT2A, XXYLT1

Column: Table_1.PDF-25-MRC1
Genes (19): ABI3BP, ACYP1, ADA2, BPGM, CD33, CDH10, CTSO, DPYSL2, FAM174A, IFNAR1, LOX, PKM, PLTP, SGCE, SPRN, THBS1, TMEM132D, TXNDC17, TYRO3

Column: Table_1.PDF-26-APOB
Genes (20): ACAN, C1R, CNDP1, CTHRC1, CUTA, CYTL1, GASK1A, HEG1, KLK11, LRRC4B, NRP2, PCDH7, PI16, RCN1, RTBDN, S100A8, SAA4, SELENOM, SFRP4, SPP1

Column: Table_1.PDF-27-LRRN1
Genes (19): ADAM9, ADGRB1, B3GNT9, CORO1A, CPQ, CSF1, DSC2, DYNLL2, GRB2, H4C1, MAN1B1, OLFML3, PATJ, PENK, PITHD1, POSTN, RNASE6, SAA2, SEPTIN4

Column: Table_1.PDF-28-RELT
Genes (19): ADAM11, AIFM1, CLIC1, CPD, EPDR1, EPHA6, FCGBP, FCGR3A, FSTL5, HSPA4, LAMA2, LAMA4, PTMA, SEMA3G, SORCS1, SPON2, SYT1, TM9SF3, VCAN

Column: Table_1.PDF-29-MAN1A2
Genes (20): AFP, APOD, CDH6, CTSH, EXTL2, FGFR1, GOLM1, HSPE1, KRT16, MCFD2, MIA3, OSCAR, PLXNB3, PRG4, PRSS23, SEMA6A, SOD3, TMEM130, TMEM132E, VWF

Column: Table_1.PDF-30-CEP135
Genes (19): ASPH, CALR, CANX, CBLN2, CDH5, COL3A1, COL6A2, EFNB3, FAM20C, FGFR3, HAVCR2, IGF2, MANSC1, MGP, MYRF, NPPC, PDGFRB, ROBO2, SLITRK4

Column: Table_1.PDF-31-UCHL1
Genes (19): ACYP2, ADGRB2, CFHR2, CRISPLD1, CTSL, EMILIN2, F10, FLNA, GLDN, GPI, PARK7, QSOX2, RARRES2, ROBO4, SNED1, SORCS3, VSTM2A, VWA1, WFDC1

Column: Table_1.PDF-32-DDB1
Genes (19): ARHGDIB, CD109, CDH11, CDH22, EEF1G, GMFB, GOT2, HBD, KRT10, LAMP1, LBP, MATN2, MDGA1, NPY, NUDT5, PLXDC2, PTGDS, RNASE1, SMPDL3B

Column: Table_1.PDF-33-TNC
Genes (20): CASP14, CCK, CHAD, CNTNAP4, CPSF1, CRYM, GAA, HSPA2, ICOSLG, KIAA1549L, LRP1B, NEFH, P4HB, PCDHGC3, PON1, PRNP, SERPINA3, SIRPA, TMEM132C, UNC5C

Column: Table_1.PDF-34-SBSN
Genes (18): ADAMTS8, APOH, CD177, CDH12, COL5A1, CPN2, IGF2R, IL1R2, LSR, LTBP1, NBL1, PTPRM, SCN3B, SEMA3F, SERPINE2, SPOCK1, SPOCK3, VSIG4

Column: Table_1.PDF-35-SEMA3C
Genes (20): ACP2, AEBP1, ANPEP, APOC1, B3GAT3, BSG, COCH, DBH, EPHA7, FABP3, FAM20B, FGL2, IMPA1, MAN1C1, NCSTN, NUP153, PPBP, SLC6A1, SPRING1, YWHAB

Column: Table_1.PDF-36-MGAT2
Genes (18): ADAM17, ANTXR1, APLP2, B4GALNT4, CFHR3, CHRD, FBLN1, GLO1, GSR, LGALS3, PEBP4, PGK1, PON3, PROCR, PTPRJ, SH3BGRL, SHBG, VAMP2

Column: Table_1.PDF-37-POLR3F
Genes (19): AJAP1, CD84, CTSA, DPP6, ECM1, ENPP4, FCGR2A, GLOD4, KRT5, MMRN1, MXRA8, NTNG1, PFN1, PLD3, PRL, PSAT1, SEMA6D, SLC38A10, THBS2

Column: Table_1.PDF-38-GPC1
Genes (19): AMPH, ARRDC2, BACE1, C5, CAPG, COL5A2, EFEMP2, ENDOD1, GAPDH, HEPACAM, IGFBPL1, JAM3, LFNG, PCDH9, PRDX6, PVALB, RCN2, SELENOP, TLN2

Column: Table_1.PDF-39-MSTN
Genes (18): ABHD14A, ACE, BLVRB, CALB1, CDH18, CELSR2, COL11A1, DSP, ENO2, ERAP1, FAH, HEXB, LAMC1, LRP1, MANEAL, NSG1, PDGFA, PRDX3

Column: Table_1.PDF-40-CHST15
Genes (20): BOC, CHST8, CLN5, DBI, FGB, FGG, FKBP4, ICAM2, LAYN, LDHB, LYZ, NPDC1, NTRK2, PDIA6, PEBP1, PTPRU, SHISA5, SULF2, TKT, VTN

Column: Table_1.PDF-41-COLEC12
Genes (19): ALB, ALCAM, ARHGDIA, BCAN, BCHE, C8G, CD248, CSF2RA, DDAH1, GALNT18, IGFBP3, LMAN1, LRP11, RNASE2, RNF123, TRIL, UNC5D, VASN, ZFPL1

Column: Table_1.PDF-42-CNTN2
Genes (18): ATP1B1, B4GALT1, COL4A2, CYCS, DAG1, DMKN, DSC3, DSG2, EGFR, ERP44, GCHFR, GPR37L1, HYAL1, IGSF1, LILRA2, SERPINA6, SRBD1, TRH

Column: Table_1.PDF-43-F13B
Genes (20): ADGRG1, ANGPTL1, APOC2, CDH4, CST3, DNAH5, DNAJC3, ECRG4, EFEMP1, EFNA3, F12, GALNS, GDF11, IGFBP4, LAMA5, MATN3, PBXIP1, PCDH10, ST6GAL2, XYLT1

Column: Table_1.PDF-44-CRABP1
Genes (18): ADAM28, APOC3, ATP4A, C4B, CLEC3B, CXADR, GALNT13, HDHD2, LAMP2, MAG, MSLN, NPEPPS, OLFM1, S100A4, SCN1B, SLC12A2, SMPDL3A, TREM2

Column: Table_1.PDF-45-NUTF2
Genes (19): AP2B1, ARSA, C7, COTL1, CSTB, DDR2, DIPK1C, DISP3, LINGO1, MMRN2, NTRK3, PAPLN, PFN2, PPIC, RAD23B, SECTM1, SLC3A2, TGFBI, TMEM132B

Column: Table_1.PDF-46-PRCP
Genes (19): ACHE, C16orf89, CDH1, CDH20, CLIC4, CTSB, EMC10, FRMPD1, GLRX, GNPTG, HYI, LAIR1, MLEC, PAMR1, PCSK9, PRKCSH, PRSS1, SERPIND1, TMED4

Column: Table_1.PDF-47-B3GALNT1
Genes (20): BDNF, C1QB, C1QC, CNTN5, CXCL16, GASK1B, GGCT, GSS, GSTO1, HSP90B1, ICAM1, JAM2, MAN2A1, NXPH1, PCP4, PLEKHB1, POMGNT1, SFTPD, TPM3, TTR

Column: Table_1.PDF-48-PRRT1
Genes (19): C4A, CLSTN2, CLSTN3, ESD, FAM234B, FLNC, GALNT1, GALNT6, GANAB, HSPA8, KLK10, KLK7, MANBA, MGAT1, NUCB2, PILRA, SPARC, TNR, YIPF3

Column: Table_1.PDF-49-THBS4
Genes (20): ATP1A2, CCDC126, CRISP3, CRP, CSPG4, HYOU1, IGFBP2, KRT14, LGALS1, MMP14, S100A12, SAA1, SCN2B, SERPINA5, SH3BGRL3, SLFN14, SORT1, STX1B, TGFBR3, VCAM1

Column: Table_1.PDF-50-LILRB4
Genes (14): ADM, CACHD1, FMOD, LAMC3, MANEA, NDRG4, NPTN, PDIA3, PTPRZ1, S100A9, SERPINA7, SHISA6, SLC8A2, TONSL

Column: Table_1.PDF-103-Protein
Genes (10): ADGRG1, CAPG, GASK1B, GFAP, GPC1, GPNMB, MGAT2, POMGNT1, TMED4, UCHL1

Column: Table_1.PDF-109-Protein
Genes (20): ACHE, APOC1, APOC2, C16orf89, CD177, CHI3L2, CHIT1, CHST8, CLIC1, DDR2, FUCA1, FUCA2, GAPDH, GFAP, GPC1, GPNMB, HBB, MCFD2, MGAT2, POSTN

Column: Table_1.PDF-110-SORCS3
Genes (21): APOE, ATP6AP2, B4GALT1, DNAH5, GAA, GALNT10, GDA, GOT2, HBA1, HPRT1, LDHB, LGALS1, LYZ, MDH1, MSLN, PFN1, PRELP, TMED4, TMEM132B, TXNDC17, UCHL1

Column: Table_1.PDF-111-XYLT1
Genes (20): ADGRG1, APOB, BST1, C1QTNF3, CHST15, CRABP1, CRP, GALNT13, GALNT18, GASK1B, GSS, GSTP1, HAVCR2, LRRN1, MDH2, METRN, POMGNT1, PRDX3, SLC12A2, SPRING1

Column: Table_1.PDF-112-NUTF2
Genes (21): ADA2, ATP1A2, B3GAT3, CAPG, CLSTN3, COL6A2, CXCL16, DMKN, GOT1, GPI, HTRA1, LRP8, MAN1A2, NRXN2, OMD, PLTP, PPIA, SERPINA3, SMPDL3B, ST6GAL2, YWHAG

Column: Table_1.PDF-113-CLU
Genes (20): C2, CD44, CTSF, FAM20B, FBLN2, GDI1, GNPTG, ISLR, LMAN1, MAN2B1, MXRA8, OGN, PGAM1, PITHD1, PLXNB2, PTPRZ1, RELN, RNASET2, SLC3A2, TGFBR3

Column: Table_1.PDF-114-EFCAB14
Genes (21): ALDOA, B3GNT2, CD14, CNTN2, CPE, DCN, ENO1, ENPP2, FAT2, GDF11, GM2A, GPX3, HABP2, LRG1, MAN1C1, MAN2A2, SCG5, SLC38A10, SNCG, TPI1, VASN

Column: Table_1.PDF-115-CNTFR
Genes (20): ADGRL3, ALDOC, AXL, CADM4, CANT1, CDH6, CFI, CNDP1, COLEC12, CTSS, FAM3C, MCAM, NCAM2, NEO1, NUCB1, SDF4, SELENBP1, SOD1, TBCA, TGOLN2

Column: Table_1.PDF-116-CFB
Genes (21): BSG, C6, CD99L2, CHL1, CLSTN1, DSG2, ITIH2, KLK6, LSAMP, LUM, MMP2, NECTIN1, NEGR1, PCOLCE, PLG, PPIB, RTN4RL2, SCG2, SCG3, SERPINF1, TYRO3

Column: Table_1.PDF-117-SERPINI1
Genes (20): ATRN, C9, CADM1, CFH, CRTAC1, DSC2, EFEMP2, GPR37, HPX, IGFBP6, LAMB2, LRP1, LSR, NELL2, PTGDS, PTPRN, SCN3B, THY1, TNFRSF21, VGF

Column: Table_1.PDF-118-CDH13
Genes (21): AGA, ALCAM, APCS, C3, C7, CHGA, CPN1, CTBS, CTSH, CTSL, DKK3, EPHA10, F2, FAM174A, GFRA2, LAYN, LGALS3BP, PCDH7, SERPINC1, SOD3, VSIG4

Column: Table_1.PDF-119-GPLD1
Genes (20): AZGP1, CCK, COL5A2, COMP, DSC1, FCGBP, FGA, FGB, GC, HS6ST3, MIS12, P4HB, PRNP, PTHLH, PTK7, PTPRF, SEZ6L, SIRPA, TTR, VSTM2A

Column: Table_1.PDF-120-PON1
Genes (21): AMBP, CDH12, CNTN5, CPSF1, CTSO, EGFR, FCN3, FGG, GALNT6, HRG, IGFALS, KRT16, KRT2, LIPA, MFAP4, NPDC1, NPTN, PI16, RBP4, SHBG, UNC5D
